Source: Rummagene, which extracts columns of genes from supplementary tables. Genes are given as human symbols even where the study used another organism, and not in the table's order.

Genes (23): ADHFE1, ALDOC, DHTKD1, GALK1, IDH3B, IDH1, HK3, CSKMT, AGXT, MTHFD1L, KYAT3, ACOT8, DLST, GSTO2, PGAM1, ASL, SLC37A4, QPRT, UGP2, UGT2B15, PGK1, GAA, PFKL
Column: cells-14-01667.nxml-Table_1-Gene_Symbol

Paper: PMC12609888
